Source: Rummagene, which extracts columns of genes from supplementary tables. Genes are given as human symbols even where the study used another organism, and not in the table's order.

Genes (7): ALDH1A2 UQCC1 SLC44A2 COL27A1 TACC3 MPHOSPH9 USP8
Column: kreitmaier_et_al_stables_ddad198.xlsx-Table_S2-Unnamed_15; kreitmaier_et_al_stables_ddad198.xlsx-Table_S4-Unnamed_3

Genes (17): SLC44A2 TSKU TRIM27 PHF20 EPB41L1 CLEC18A TACC3 PITPNM2 SPAG4 COL27A1 MPHOSPH9 USP8 UQCC1 SACK1C COL11A2 ALDH1A2 REV1
Column: kreitmaier_et_al_stables_ddad198.xlsx-Table_S3-Unnamed_9

Paper: PMC10939427
